Paper: PMC10198290
Gene lists read by software from the paper's tables and supplementary files (Rummagene). Names were converted to human gene symbols, whatever the organism studied; row order is not kept.

Column: tvst-12-5-17_s002.xlsx-Supp_Table_1-Supplementary_Table_S1_Differential_gene_expression_analysis_in_choroid_tissue_of_vehicle_versus_treatment_samples
Caption: samples. This outlier was excluded from further investigations (Supplementary Fig. S1, top left, and **Supplementary Table S1**)  Supplement 2
Genes (28): ABCC9, ANGPT1, ANGPT2, ANGPTL4, BCL2L11, CCL2, ESM1, FGF2, FLT1, HIF1A, KDR, MMP2, NRP1, NRP2, PDGFA, PDGFB, PGF, PIK3CA, SLC16A14, TEK, TGFB1, TGFB3, TIE1, TIMP3, VCAM1, VEGFA, VEGFC, VEGFD
